Paper: PMC11015410
Gene lists read by software from the paper's tables and supplementary files (Rummagene). Names were converted to human gene symbols, whatever the organism studied; row order is not kept.

Column: mmc2.xlsx-Sheet1-GeneSymbol
Genes (91): PANX2, SLC8A1, PDAP1, MID2, TCF25, HIPK3, AHNAK, H4C5, POC1B, RAD23B, MCM5, FCHO2, CALR, KPNB1, RELL1, ADIPOR2, MTPAP, VPS35L, CHD9, CACUL1, TAF15, KLHL24, RERE, FADS2, RANBP9, NFATC3, ATP5F1C, SDHC, EDC3, WWC3, SRRM2, LRCH3, ASB3, FNDC3B, TUBA1C, HYCC1, MAPK8, NRIP1, ARHGEF12, TNPO3, CPNE1, DENND1B, WNK1, ASH1L, RBM33, UBE2I, WDR27, CCZ1B, RREB1, STX17, STIM1, PLCL2, VPS13C, QRICH2, ZKSCAN1, RHOBTB3, MFN2, BCL7A, SENP2, HMGCS1, BANP, ZNF470, PICALM, KAT6A, BAX, SCRIB, VDAC3, SCLT1, RFX8, RFWD3, CARHSP1, SETD2, MAN1A2, PIK3C2B, ZNF124, GON4L, CDC40, FARP1, BNIP3L, FOXK2, PAPSS1, KIF2A, ABCA5, APP, EIF4G3, KDM4B, ZNF609, PTK2, PDIA3, NUP98, UBQLN1
